Paper: PMC10023659 (part 1 of 8)
Source: Rummagene, which extracts columns of genes from supplementary tables. Genes are given as human symbols even where the study used another organism, and not in the table's order.

Column: 41398_2023_2392_MOESM2_ESM.xlsx-SCZ_Neg-Differential_gene_expression_statistics_limma
Caption: the SCZ expression signature calculated based on the larger PsychENCODE dataset [2] (Supplementary Fig. **S1**)  Supplementary Table S1
Genes (1113): ABCC10, ABCG2, ABHD11, ABHD18, ABL2, ABT1, ACACA, ACAP2, ACAP3, ACOT11, ACOX2, ACSF2, ACTR10, ACVR1B, ACYP2, ADAM33, ADAMTS17, ADAMTS2, ADAMTS6, ADAR, ADARB2, ADD1, ADGRA2, ADGRB1, ADNP, ADRA1B, ADRA1D, AFF4, AFG1L, AGAP9, AGBL5, AGFG2, AHCTF1, AIFM3, AIRIM, AK8, AKAP1, AKAP8, ALG1, ALG10, AMDHD2, ANAPC7, ANGEL2, ANGPTL2, ANKRD13D, ANKRD34A, ANKRD49, ANKS1B, ANTKMT, ANXA3, AP4M1, APC, APEH, APMAP, ARF6, ARFGAP3, ARFGEF2, ARHGAP36, ARHGAP39, ARHGEF3, ARID3B, ARID5A, ARID5B, ARL4D, ARMCX3, ARPP19, ASAP2, ASB7, ASPDH, ASRGL1, ATG16L2, ATP2C2, ATP5F1D, ATP5ME, ATP5MF, ATP5MK, ATPAF1, ATXN10, ATXN3, ATXN7L2, AVIL, B3GNT7, B4GALT2, B4GALT4, BAD, BAG5, BBLN, BCHE, BCKDK, BCL2L1, BCL2L13, BCL6, BCL7A, BCLAF1, BHLHE22, BIRC3, BLOC1S1, BLTP2, BNIP1, BOLA3, BRD8, BRK1, BTBD3, C10orf143, C12orf57, C17orf58, C19orf53, C1QL2, C1QTNF4, C1R, C3orf18, C5, C5orf24, C6orf141, C9orf78, CACHD1, CACNA1G, CACNG4, CALCOCO1, CALCOCO2, CARNMT1, CARTPT, CASQ1, CAV2, CBFB, CBLL1, CC2D2A, CCAR1, CCDC159, CCDC175, CCDC183, CCDC22, CCDC28B, CCDC3, CCDC59, CCDC61, CCDC71L, CCDC85B, CCDC87, CCK, CCKBR, CCL2, CCM2, CCNB1IP1, CCND1, CD163, CD6, CDH3, CDK13, CDK5R2, CDKL1, CDYL2, CEBPB, CEBPD, CENPC, CENPH, CEP120, CEP128, CEP295NL, CFAP119, CFAP46, CGNL1, CHAC2, CHAD, CHST7, CIAO2B, CIART, CISD3, CITED4, CKMT2, CLDN1, CLEC3B, CLIP1, CLPTM1L, CLVS2, CMPK2, CMTM8, CNIH2, CNKSR1, CNOT10, CNOT2, CNOT8, CNST, COA3, COL14A1, COL16A1, COL1A1, COL20A1, COL21A1, COL5A3, COL9A1, COPB2, COQ10A, COQ8A, COX16, COX5A, COX6A1, COX7A2, COX7C, COX8A, COXFA4, COXFA4L2, CPED1, CPSF6, CRACDL, CREB3, CRH, CRISPLD2, CTBS, CTDSPL2, CTNND1, CTXN1, CUTC, CXCL12, CYB561D1, CYC1, D2HGDH, DALRD3, DAPK1, DARS2, DBF4, DBR1, DCAF7, DCP1B, DCTPP1, DDB2, DDX19B, DDX50, DENND2A, DERL1, DERL2, DESI1, DGKG, DGLUCY, DHDDS, DIRAS3, DIS3, DLK2, DLX2, DLX5, DMAC1, DNAH2, DNAH6, DNAJC24, DNAJC30, DNAJC4, DNAJC5G, DNAJC9, DNMT3A, DNPH1, DNTTIP1, DOC2A, DOK5, DPH3, DSG3, DSTYK, DTX4, DUSP26, DUSP9, DZIP1L, EAPP, ECE1, ECE2, ECHS1, EDN1, EEF2K, EFCAB12, EFNA3, EFNA5, EFR3B, EGR1, EGR2, EGR3, EGR4, EI24, EIF3C, EIF3K, ELL2, ELOB, ELP5, ELP6, EMCN, EME2, EMILIN3, ENHO, ENKUR, ENOX2, ENSA, EPC2, EPHA2, EPHB3, EPHX2, ERC1, ERCC1, ERCC5, ERVMER34-1, ESRRA, ETV5, EVPL, EXOC8, EXOSC6, EXPH5, EYA1, FAAH2, FAHD1, FAM110C, FAM117B, FAM133B, FAM169A, FAM174C, FAM219B, FAM229A, FAM3A, FANCF, FAS, FASTK, FBLN2, FBLN7, FBXL3, FBXO16, FBXO17, FBXO21, FBXO4, FCHO2, FDPS, FERMT1, FEZ2, FGD6, FH, FIBP, FIGNL1, FILIP1L, FKBP5, FLAD1, FMNL1, FNDC4, FNDC5, FNIP2, FOXO3, FRMPD3, FTO, FZD7, GABRD, GALNT16, GALNT2, GALT, GAN, GAS2L3, GATD1, GDF10, GDF11, GFPT2, GGN, GGPS1, GID8, GINS1, GLYCTK, GNAL, GNG7, GNPDA2, GPAA1, GPAT4, GPATCH2, GPATCH8, GPHRA, GPN2, GPR108, GPR153, GPR17, GPX4, GRAMD2A, GRB14, GRB2, GRHL1, GRIK1, GRM2, GRM5, GRPR, GSE1, GSTCD, GSTK1, GSTM4, GTF2I, GUK1, H2AZ2, H4C1, H4C11, HACD2, HAGHL, HAPLN1, HAUS3, HAUS6, HBQ1, HCFC2, HCN2, HEBP1, HELLS, HES4, HEYL, HIF1A, HIF3A, HIKESHI, HILPDA, HLCS, HLF, HMBS, HMCN1, HMGA1, HMGCLL1, HOMER1, HP1BP3, HPSE2, HR, HRK, HSF2, HUS1, ICAM1, IDH1, IDUA, IER5L, IFITM3, IGFBP6, IKZF2, IL10RB, IL4R, IMPA1, INTS10, IP6K3, IQCN, IQUB, IRS2, IST1, ISYNA1, ITIH5, ITPKC, JAK2, JARID2, JPH1, KANTR, KAT7, KATNBL1, KCNA5, KCNC3, KCNIP3, KCNK1, KCNK2, KCNMB2, KCNS3, KCTD17, KCTD2, KDM6A, KIAA1586, KIF11, KIF19, KIF20B, KIF21B, KIF9, KLF15, KLF5, KLF9, KLHL36, KLHL7, KLKB1, KMT5A, KNCN, KPNA2, KPNA3, KRABD4, KRIT1, KRT5, LAGE3, LAMTOR4, LANCL3, LARS1, LBH, LCN12, LDHB, LDHD, LHFPL1, LHFPL3, LHFPL6, LIAS, LIN7A, LIN7B, LIN7C, LINGO3, LIPH, LIPT2, LMNB1, LOX, LPIN1, LPL, LRP5, LRR1, LRRC17, LRRC73, LRRC75A, LRWD1, LSM4, LSM7, LSM8, LUM, LURAP1L, LUZP2, LYPD1, LYPD6B, LZIC, MACO1, MAFF, MAMDC4, MANBAL, MAOB, MAP2K3, MAP3K6, MAP4K2, MAP7D3, MAPK14, MARS2, MARVELD1, MBLAC1, MC4R, MCHR1, MCHR2, MCL1, MCRIP1, MDH1B, MED13L, MED23, MED9, MEGF9, MEIS3, METAP1D, METAP2, METTL14, METTL3, MFAP3, MFGE8, MFSD2A, MIA2, MICAL1, MICOS10, MICOS13, MIDEAS, MIOS, MIPEP, MIS18A, MMD2, MMP17, MN1, MPND, MPPED2, MPV17, MR1, MROH7, MRPL10, MRPL12, MRPL16, MRPL28, MRPL54, MRPS18A, MSRB3, MT1X, MTHFD2, MTHFSD, MTIF2, MTSS2, MUTYH, MVD, MYADM, MYH7, MYO15B, MYO1C, MYOM1, MYOT, MYRIP, N4BP2, NAA40, NBPF3, NCK2, NCOA1, NCOA7, NDST4, NDUFA2, NDUFA3, NDUFA8, NDUFAF3, NDUFAF8, NDUFB11, NDUFB2, NDUFB3, NDUFB5, NDUFB7, NDUFS3, NDUFS4, NEIL1, NEU4, NEURL1B, NEUROD6, NFKBIA, NGFR, NHLRC1, NHP2, NHS, NIBAN2, NID2, NIM1K, NISCH, NIT1, NKAP, NMT1, NNMT, NONO, NOS1, NOS1AP, NPAS1, NPM3, NPRL3, NR1D1, NR3C1, NREP, NRG3, NT5C3B, NT5DC3, NTHL1, NUB1, NUDT10, NUDT16, NUP210, NUP62, OGFRL1, OGG1, OPRK1, OPRM1, OR2AG2, OSBPL11, OSBPL3, OSMR, OSTM1, OSTN, OTUD4, OXGR1, OXNAD1, PABPC1L2A, PABPC4, PAG1, PAIP1, PAQR3, PARD6A, PCDH12, PCDH15, PCED1B, PDE12, PDE5A, PDE9A, PDGFRA, PDHB, PDP1, PDZRN3, PEG10, PER1, PEX6, PGAM1, PGBD1, PGP, PHC2, PHC3, PHF11, PHF12, PHF13, PHF20, PHF23, PHOSPHO1, PHPT1, PIM1, PIP5K1A, PIPOX, PKDCC, PKIA, PKIG, PKMYT1, PLA2G5, PLCE1, PLEKHA1, PLEKHA3, PLEKHJ1, PLEKHM3, PLIN2, PLXDC2, PML, PMM1, PNLDC1, PNRC1, POLA2, POLR1D, POLR2I, POLR2L, POLR3B, POLR3D, PPAT, PPEF1, PPM1B, PPM1K, PPP1CA, PPP1R17, PPP4R2, PRICKLE2, PRKAB1, PRKAB2, PRKAR2A, PRKAR2B, PRKD1, PRKX, PROS1, PRPF40A, PRSS3, PRXL2A, PSEN2, PSMC3, PSMD2, PSRC1, PTGES2, PTPN1, PTPN12, PTPN14, PTPN9, PTPRE, PTRH1, PURB, PUS7L, PXDC1, PYCR2, PYGM, QARS1, QRFPR, QSOX2, RAB21, RAB23, RAB8B, RAE1, RAMP3, RANBP17, RAP1A, RASD1, RASL10A, RASL11B, RASSF1, RASSF4, RASSF7, RBBP6, RBM15, RBM48, RBM4B, RBMX2, RBMXL1, RBX1, RC3H1, RCL1, RCOR2, RELB, RERGL, REX1BD, RFT1, RFX7, RGS12, RGS5, RHBDL3, RHCG, RHOF, RIC1, RIIAD1, RILP, RIMOC1, RIOK1, RITA1, RNF133, RNF170, RNF180, RNF19A, RNF207, RNF227, RNF4, ROGDI, ROM1, ROMO1, ROPN1B, RPE, RPGR, RPL39, RPL41, RSPO3, RTL8B, RTN2, RTN4R, RTP1, RUNDC1, RWDD2A, SAMD10, SAMHD1, SANBR, SART3, SBK1, SCRT1, SCUBE3, SDR39U1, SEC11C, SEC14L1, SEC24D, SEL1L3, SEMA3A, SEMA3G, SEMA4B, SEMA5A, SEPTIN5, SERGEF, SERPINE1, SERPING1, SESN1, SESN2, SETDB2, SFRP4, SFT2D3, SFXN4, SGMS2, SH3BP1, SH3BP5, SHLD3, SIAH1, SIN3A, SIRAL1, SLC10A4, SLC11A1, SLC14A1, SLC17A5, SLC19A1, SLC19A2, SLC20A1, SLC24A3, SLC25A11, SLC25A15, SLC25A28, SLC25A38, SLC27A5, SLC30A10, SLC35A4, SLC35F2, SLC40A1, SLC45A4, SLC68A1, SLC6A13, SLC6A8, SLC7A2, SLC9B1, SLC9D1, SLCO2A1, SMAD1, SMAD3, SMAD4, SMARCD2, SMCO4, SMCR8, SMIM18, SMIM26, SMIM45, SMUG1, SNRNP27, SNRNP48, SNRPA1, SNRPF, SNX25, SNX7, SOCS3, SOHLH1, SON, SORD, SOX12, SOX6, SP4, SPATA2, SPATA2L, SPATA33, SPEF1, SPICE1, SPOCK1, SPRED3, SPRING1, SPTBN5, SPTLC1, SPTSSA, SREK1IP1, SRFBP1, SRSF11, SSBP4, ST6GALNAC5, ST8SIA2, STAT3, STBD1, STK35, STK40, STOX2, STUB1, SULF2, SUMF1, SUMF2, SUPT20H, SUPT3H, SUPT6H, SUV39H1, SYCP2L, SYNRG, SYT12, TACR1, TADA1, TADA2B, TAF8, TAS2R5, TBC1D30, TCF7L1, TCHH, TCTA, TDP1, TDRD7, TDRD9, TEF, TERF1, TET1, TFCP2L1, TFDP1, TGFBR3L, TGFBRAP1, THAP10, THBS3, THG1L, THNSL1, THOC5, THTPA, THUMPD2, TIAM2, TICAM1, TIMM10, TIMM10B, TIMM13, TIMM29, TIMM8B, TIMM9, TIRAP, TLCD3B, TLCD4, TLK2, TM7SF2, TMBIM4, TMED10, TMEM14B, TMEM150C, TMEM160, TMEM167B, TMEM169, TMEM17, TMEM192, TMEM208, TMEM218, TMEM221, TMEM223, TMEM229B, TMEM234, TMEM243, TMEM245, TMEM248, TMEM38A, TMEM44, TMEM52B, TMEM54, TMIGD3, TMOD1, TMPPE, TNFSF9, TNIK, TNNT1, TNS3, TRAF3, TRAF5, TRAPPC2, TRIM17, TRIM24, TRIM4, TRIM46, TRIM54, TRIM72, TRIQK, TRMT2B, TRO, TRPC3, TRPT1, TSC22D3, TSLIG3A, TSLIG3C, TSPYL1, TTC9B, TTI2, TUBB3, TUBB6, TUFT1, TULP3, TWF2, UBALD2, UBE2E2, UBE2G2, UBL5, UBQLN2, UBXN6, UCKL1, UHRF1, ULK3, UNKL, UPF1, UQCC5, UQCR11, UQCRQ, USE1, USP10, USP13, USP38, UTP6, VASH2, VEGFB, VGLL4, VILL, VSIG4, VSIR, WAPL, WASL, WDFY1, WDPCP, WDR27, WDR73, WFDC1, WHAMM, WIPF3, WNT7A, WNT7B, WSCD1, WTAP, XIAP, XK, XRN1, YBX2, YIF1B, YPEL4, YTHDF1, ZBTB14, ZBTB16, ZBTB17, ZBTB24, ZBTB43, ZBTB6, ZC3H12C, ZC3H6, ZCCHC14, ZCCHC18, ZDHHC16, ZFHX2, ZFP14, ZFYVE19, ZIK1, ZKSCAN7, ZMYM4, ZNF107, ZNF135, ZNF160, ZNF165, ZNF185, ZNF189, ZNF207, ZNF215, ZNF254, ZNF256, ZNF264, ZNF267, ZNF317, ZNF331, ZNF334, ZNF383, ZNF417, ZNF430, ZNF440, ZNF461, ZNF497, ZNF510, ZNF511, ZNF513, ZNF517, ZNF519, ZNF546, ZNF568, ZNF594, ZNF614, ZNF652, ZNF675, ZNF678, ZNF687, ZNF699, ZNF721, ZNF724, ZNF726, ZNF746, ZNF749, ZNF766, ZNF791, ZNF829, ZNF850, ZNF92, ZSCAN12, ZSCAN26, ZXDB

Column: 41398_2023_2392_MOESM2_ESM.xlsx-SCZ_Neg-Unnamed_1
Caption: the SCZ expression signature calculated based on the larger PsychENCODE dataset [2] (Supplementary Fig. **S1**)  Supplementary Table S1
Genes (1137): ABCC10, ABCG2, ABHD11, ABHD18, ABL2, ABT1, ACACA, ACAP2, ACAP3, ACOT11, ACOX2, ACSF2, ACTR10, ACVR1B, ACYP2, ADAM33, ADAMTS17, ADAMTS2, ADAMTS6, ADAR, ADARB2, ADD1, ADGRA2, ADGRB1, ADNP, ADRA1B, ADRA1D, AFF4, AFG1L, AGAP9, AGBL5, AGFG2, AGPAT1, AHCTF1, AHRR, AIFM3, AIRIM, AK8, AKAP1, AKAP8, ALG1, ALG10, AMDHD2, ANAPC7, ANGEL2, ANGPTL2, ANKRD13D, ANKRD34A, ANKRD49, ANKS1B, ANTKMT, ANXA3, AP4M1, APC, APEH, APMAP, ARF6, ARFGAP3, ARFGEF2, ARHGAP36, ARHGAP39, ARHGEF3, ARID3B, ARID5A, ARID5B, ARL4D, ARMCX3, ARPP19, ASAP2, ASB3, ASB7, ASPDH, ASRGL1, ATG16L2, ATP2C2, ATP5F1D, ATP5ME, ATP5MF, ATP5MK, ATPAF1, ATXN10, ATXN3, ATXN7L2, AVIL, B3GNT7, B4GALT2, B4GALT4, BAD, BAG5, BBLN, BCHE, BCKDK, BCL2L1, BCL2L13, BCL6, BCL7A, BCLAF1, BHLHE22, BIRC3, BLOC1S1, BLTP2, BNIP1, BOLA3, BRD8, BRK1, BTBD3, BTG3, C10orf143, C12orf57, C17orf58, C19orf53, C1QL2, C1QTNF4, C1R, C3orf18, C5, C5orf24, C6orf141, C9orf78, CACHD1, CACNA1G, CACNG4, CALCOCO1, CALCOCO2, CARNMT1, CARTPT, CASQ1, CAV2, CBFB, CBLL1, CC2D2A, CCAR1, CCDC159, CCDC175, CCDC183, CCDC22, CCDC28B, CCDC3, CCDC59, CCDC61, CCDC71L, CCDC85B, CCDC87, CCK, CCKBR, CCL2, CCM2, CCNB1IP1, CCND1, CD163, CD6, CDH3, CDK13, CDK5R2, CDKL1, CDYL2, CEBPB, CEBPD, CENPC, CENPH, CEP120, CEP128, CEP295NL, CFAP119, CFAP46, CGNL1, CHAC2, CHAD, CHST7, CIAO2B, CIART, CISD3, CITED4, CKMT2, CLDN1, CLEC3B, CLIP1, CLPTM1L, CLVS2, CMPK2, CMTM8, CNIH2, CNKSR1, CNOT10, CNOT2, CNOT8, CNST, COA3, COL14A1, COL16A1, COL1A1, COL20A1, COL21A1, COL5A3, COL9A1, COPB2, COQ10A, COQ8A, COX16, COX5A, COX6A1, COX7A2, COX7C, COX8A, COXFA4, COXFA4L2, CPED1, CPSF6, CRACDL, CREB3, CRH, CRHR1, CRIM1, CRISPLD2, CTBS, CTDSPL2, CTNND1, CTXN1, CUTC, CXCL12, CYB561D1, CYC1, D2HGDH, DALRD3, DAPK1, DARS2, DBF4, DBR1, DCAF7, DCP1B, DCTPP1, DDB2, DDX19B, DDX24, DDX50, DENND2A, DERL1, DERL2, DESI1, DGKG, DGLUCY, DHDDS, DIRAS3, DIS3, DLK2, DLX2, DLX5, DMAC1, DNAH2, DNAH6, DNAJC24, DNAJC30, DNAJC4, DNAJC5G, DNAJC9, DNMT3A, DNPH1, DNTTIP1, DOC2A, DOK5, DPH3, DSG3, DSTYK, DTX4, DUSP26, DUSP9, DZIP1L, EAPP, ECE1, ECE2, ECHS1, EDN1, EEF2K, EFCAB12, EFNA3, EFNA5, EFR3B, EGR1, EGR2, EGR3, EGR4, EI24, EIF3C, EIF3K, ELL2, ELOB, ELP5, ELP6, EMCN, EME2, EMILIN3, ENHO, ENKUR, ENOX2, ENSA, EPC2, EPHA2, EPHB3, EPHX2, ERC1, ERCC1, ERCC5, ERVMER34-1, ESRRA, ETV5, EVPL, EXOC8, EXOSC6, EXPH5, EYA1, FAAH2, FAHD1, FAM110C, FAM117B, FAM133B, FAM169A, FAM174C, FAM219B, FAM229A, FAM3A, FANCF, FAS, FASTK, FBLN2, FBLN7, FBXL3, FBXO16, FBXO17, FBXO21, FBXO4, FCHO2, FDPS, FERMT1, FEZ2, FGD6, FH, FIBP, FIGNL1, FILIP1L, FKBP5, FLAD1, FMNL1, FNDC4, FNDC5, FNIP2, FOXO3, FRMPD3, FTO, FZD7, GABRD, GALNT16, GALNT2, GALT, GAN, GAS2L3, GATD1, GDF10, GDF11, GFPT2, GFUS, GGN, GGNBP2, GGPS1, GID8, GINS1, GLYCTK, GNAL, GNG7, GNPDA2, GPAA1, GPAT4, GPATCH2, GPATCH8, GPHRA, GPN2, GPR108, GPR153, GPR17, GPX4, GRAMD2A, GRB14, GRB2, GRHL1, GRIK1, GRM2, GRM5, GRPR, GSE1, GSTCD, GSTK1, GSTM4, GTF2I, GUK1, H2AZ2, H4C1, H4C11, HACD2, HAGHL, HAPLN1, HAUS3, HAUS6, HBQ1, HCFC2, HCN2, HEBP1, HELLS, HES4, HEYL, HIF1A, HIF3A, HIKESHI, HILPDA, HLCS, HLF, HMBS, HMCN1, HMGA1, HMGCLL1, HOMER1, HP1BP3, HPSE2, HR, HRK, HSF2, HUS1, ICAM1, IDH1, IDUA, IER5L, IFITM3, IGFBP6, IKZF2, IL10RB, IL4R, IMPA1, INTS10, IP6K3, IQCN, IQUB, IRS2, IST1, ISYNA1, ITIH5, ITPKC, JAK2, JARID2, JPH1, KANTR, KAT7, KATNBL1, KCNA5, KCNC3, KCNIP3, KCNK1, KCNK2, KCNMB2, KCNS3, KCTD17, KCTD2, KDM6A, KIAA1586, KIF11, KIF19, KIF20B, KIF21B, KIF9, KLF15, KLF5, KLF9, KLHL36, KLHL7, KLKB1, KMT5A, KNCN, KPNA2, KPNA3, KRABD4, KRIT1, KRT5, LAGE3, LAMTOR4, LANCL3, LARS1, LBH, LCN12, LDHB, LDHD, LHFPL1, LHFPL3, LHFPL6, LIAS, LIN7A, LIN7B, LIN7C, LINGO3, LIPH, LIPT2, LMNB1, LOX, LPIN1, LPL, LRP5, LRR1, LRRC17, LRRC73, LRRC75A, LRWD1, LSM4, LSM7, LSM8, LUM, LURAP1L, LUZP2, LYPD1, LYPD6B, LZIC, MACO1, MAFF, MAMDC4, MANBAL, MAOB, MAP2K3, MAP3K6, MAP4K2, MAP7D3, MAPK14, MARS2, MARVELD1, MBLAC1, MC4R, MCHR1, MCHR2, MCL1, MCRIP1, MDH1B, MED13L, MED23, MED9, MEGF9, MEIS3, METAP1D, METAP2, METTL14, METTL3, MFAP3, MFGE8, MFSD2A, MIA2, MICAL1, MICOS10, MICOS13, MIDEAS, MIOS, MIPEP, MIS18A, MMD2, MMP17, MN1, MPND, MPPED2, MPV17, MR1, MROH7, MRPL10, MRPL12, MRPL16, MRPL28, MRPL54, MRPS18A, MSRB3, MT-ATP6, MT-ATP8, MT-CO1, MT-CO3, MT1X, MTHFD2, MTHFSD, MTIF2, MTSS2, MUTYH, MVD, MYADM, MYH7, MYO15B, MYO1C, MYOM1, MYOT, MYRIP, N4BP2, NAA40, NBPF3, NCK2, NCOA1, NCOA7, NDST4, NDUFA2, NDUFA3, NDUFA8, NDUFAF3, NDUFAF8, NDUFB11, NDUFB2, NDUFB3, NDUFB5, NDUFB7, NDUFS3, NDUFS4, NEIL1, NEU4, NEURL1B, NEUROD6, NFKBIA, NGFR, NHLRC1, NHP2, NHS, NIBAN2, NID2, NIM1K, NISCH, NIT1, NKAP, NMT1, NNMT, NONO, NOS1, NOS1AP, NPAS1, NPM3, NPRL3, NR1D1, NR3C1, NREP, NRG3, NT5C3B, NT5DC3, NTHL1, NUB1, NUDT10, NUDT16, NUP210, NUP62, OGFRL1, OGG1, OPRK1, OPRM1, OR2AG2, OSBPL11, OSBPL3, OSMR, OSTM1, OSTN, OTUD4, OXGR1, OXNAD1, PABPC1L2A, PABPC4, PAG1, PAIP1, PAQR3, PARD6A, PCDH12, PCDH15, PCED1B, PDE12, PDE5A, PDE9A, PDGFRA, PDHB, PDP1, PDZRN3, PEG10, PEX6, PGAM1, PGBD1, PGP, PHC2, PHC3, PHF11, PHF12, PHF13, PHF20, PHF23, PHOSPHO1, PHPT1, PIM1, PIP5K1A, PIPOX, PKDCC, PKIA, PKIG, PKMYT1, PLA2G5, PLCE1, PLEKHA1, PLEKHA3, PLEKHJ1, PLEKHM3, PLIN2, PLPPR1, PLXDC2, PML, PMM1, PNLDC1, PNRC1, POLA2, POLR1D, POLR2I, POLR2L, POLR3B, POLR3D, PPAT, PPEF1, PPM1B, PPM1K, PPP1CA, PPP1R17, PPP4R2, PRICKLE2, PRKAB1, PRKAB2, PRKAR2A, PRKAR2B, PRKD1, PRKX, PROS1, PRPF40A, PRSS3, PRXL2A, PSEN2, PSMC3, PSMD2, PSRC1, PTGES2, PTPN1, PTPN12, PTPN14, PTPN9, PTPRE, PTRH1, PURB, PUS7L, PXDC1, PYCR2, PYGM, QRFPR, QSOX2, QTGAL, RAB21, RAB23, RAB8B, RAE1, RAMP3, RANBP17, RAP1A, RASD1, RASL10A, RASL11B, RASSF1, RASSF4, RASSF7, RBBP6, RBM15, RBM48, RBM4B, RBMX2, RBMXL1, RBX1, RC3H1, RCL1, RCOR2, RELB, RERGL, REX1BD, RFT1, RFX7, RGS12, RGS5, RHBDL3, RHCG, RHOF, RIC1, RIIAD1, RILP, RIMOC1, RIOK1, RITA1, RNF133, RNF170, RNF180, RNF19A, RNF207, RNF227, RNF4, ROGDI, ROM1, ROMO1, ROPN1B, RPE, RPGR, RPL39, RPL41, RSPO3, RTL8B, RTN2, RTN4R, RTP1, RUNDC1, RWDD2A, SAMD10, SAMHD1, SANBR, SART3, SBK1, SCRT1, SCUBE3, SDR39U1, SEC11C, SEC14L1, SEC24D, SEL1L3, SEMA3A, SEMA3G, SEMA4B, SEMA5A, SEPTIN5, SERGEF, SERPINE1, SERPING1, SESN1, SESN2, SETDB2, SFRP4, SFT2D3, SFXN4, SGMS2, SH3BP1, SH3BP5, SHLD3, SIAH1, SIN3A, SIRAL1, SLC10A4, SLC11A1, SLC14A1, SLC17A5, SLC19A1, SLC19A2, SLC20A1, SLC24A3, SLC25A11, SLC25A15, SLC25A28, SLC25A38, SLC27A3, SLC27A5, SLC30A10, SLC35A4, SLC35F2, SLC40A1, SLC45A4, SLC68A1, SLC6A13, SLC6A8, SLC7A2, SLC9B1, SLC9D1, SLCO2A1, SMAD1, SMAD3, SMAD4, SMARCD2, SMCO4, SMCR8, SMIM18, SMIM26, SMIM45, SMUG1, SNRNP27, SNRNP48, SNRPA1, SNRPF, SNTG2, SNX25, SNX7, SOCS3, SOHLH1, SON, SORD, SOX12, SOX6, SP4, SPATA2, SPATA2L, SPATA33, SPEF1, SPICE1, SPOCK1, SPRED3, SPRING1, SPTBN5, SPTLC1, SPTSSA, SREK1IP1, SRFBP1, SRSF11, SSBP4, ST6GALNAC5, ST8SIA2, STAT3, STBD1, STK35, STK40, STOX2, STUB1, SULF2, SUMF1, SUMF2, SUPT20H, SUPT3H, SUPT6H, SUV39H1, SYCP2L, SYNRG, SYT12, TACR1, TADA1, TADA2B, TAF8, TAS2R31, TAS2R5, TBC1D30, TBCD, TCF7L1, TCHH, TCTA, TDP1, TDRD7, TDRD9, TEF, TERF1, TET1, TFCP2L1, TFDP1, TGFBR3L, TGFBRAP1, THAP10, THBS3, THG1L, THNSL1, THOC5, THTPA, THUMPD2, TIAM2, TICAM1, TIMM10, TIMM10B, TIMM13, TIMM29, TIMM8B, TIMM9, TIRAP, TLCD3B, TLCD4, TLK2, TM7SF2, TMBIM4, TMED10, TMEM14B, TMEM150C, TMEM160, TMEM167B, TMEM169, TMEM17, TMEM179, TMEM192, TMEM208, TMEM218, TMEM221, TMEM223, TMEM229B, TMEM234, TMEM243, TMEM245, TMEM248, TMEM38A, TMEM44, TMEM52B, TMEM54, TMIGD3, TMOD1, TMPPE, TNFRSF14, TNFSF9, TNIK, TNNT1, TNS3, TRAF3, TRAF5, TRAPPC12, TRAPPC2, TRIM17, TRIM24, TRIM27, TRIM4, TRIM46, TRIM54, TRIM72, TRIQK, TRMT2B, TRO, TRPC3, TRPT1, TSC22D3, TSLIG3A, TSLIG3C, TSPYL1, TTC9B, TTI2, TUBB3, TUBB6, TUFT1, TULP3, TWF2, UBALD2, UBE2E2, UBE2G2, UBL5, UBQLN2, UBXN6, UCKL1, UHRF1, ULK3, UNKL, UPF1, UQCC5, UQCR11, UQCRQ, USE1, USP10, USP13, USP38, UTP6, VASH2, VEGFB, VGLL4, VILL, VSIG4, VSIR, WAPL, WASL, WDFY1, WDPCP, WDR27, WDR73, WFDC1, WHAMM, WIPF3, WNT7A, WNT7B, WSCD1, WTAP, XIAP, XK, XRN1, YBX2, YIF1B, YPEL4, YTHDF1, ZBTB12, ZBTB14, ZBTB16, ZBTB17, ZBTB24, ZBTB43, ZBTB6, ZC3H12C, ZC3H6, ZCCHC14, ZCCHC18, ZDHHC16, ZFHX2, ZFP14, ZFYVE19, ZIK1, ZKSCAN7, ZMYM4, ZNF107, ZNF135, ZNF160, ZNF165, ZNF185, ZNF189, ZNF207, ZNF215, ZNF254, ZNF256, ZNF264, ZNF267, ZNF317, ZNF331, ZNF334, ZNF383, ZNF417, ZNF430, ZNF440, ZNF461, ZNF497, ZNF510, ZNF511, ZNF513, ZNF517, ZNF519, ZNF546, ZNF568, ZNF594, ZNF614, ZNF623, ZNF652, ZNF675, ZNF678, ZNF687, ZNF699, ZNF721, ZNF724, ZNF726, ZNF746, ZNF749, ZNF766, ZNF791, ZNF829, ZNF85, ZNF850, ZNF92, ZSCAN12, ZSCAN26, ZXDB
